Paper: PMC10342037
Source: Rummagene, which extracts columns of genes from supplementary tables. Genes are given as human symbols even where the study used another organism, and not in the table's order.

Column: ijms-24-10959.pdf-1-Gene_Symbol
Genes (33): ABL1, AIFM1, APAF1, BAD, BAG1, BCL10, BCL2L10, BIRC5, BNIP3, BNIP3L, CASP1, CASP14, CASP2, CASP6, CD27, CD70, CIDEA, CIDEB, CRADD, DFFA, FADD, FAS, GADD45A, NAIP, NOD1, PYCARD, RIPK2, TNF, TNFRSF10B, TNFRSF11B, TNFRSF1A, TNFSF10, TP53
